Paper: PMC4743059
Gene lists read by software from the paper's tables and supplementary files (Rummagene). Names were converted to human gene symbols, whatever the organism studied; row order is not kept.

Column: supp_30.3.293_SuppTables_ORFeome_senescence_screen_table_YW17.xlsx-Table_S5-Unnamed_1
Caption: Supplemental Material
Genes (157): KRTAP10-1, DENND1C, ADAM9, RFC1, PRRT1, NBN, ITGB6, FHIP2A, FOSL1, BBX, ZNF621, ELP2, ZNF672, HDAC10, TUT4, CNTN2, TPP2, CWF19L2, ARHGAP12, ITPKB, RHPN1, S1PR4, KCNJ3, SAMD7, SLC41A3, GRM2, RICTOR, KLC3, GATA3, CLCN1, KLHDC7B, PLOD2, HOOK1, GPR52, ZNF433, GDPD2, GNG11, ATP6AP2, LSM14B, KIAA1958, SMIM7, LCE1B, CCDC81, IFNA1, HORMAD1, HYAL1, MATN4, MAP10, NPFFR2, TYRO3, DCP1B, CWF19L1, SYNCRIP, CCPG1, KCNJ12, ARHGAP5, ZNF573, BPIFB1, SLC12A6, HLA-C, COLEC12, GPBAR1, OSMR, CTC1, HMMR, KRTAP10-7, TRPV2, PREPL, RBMS1, ZFP28, CYLC1, NELL1, RASGEF1B, ABHD18, SLC43A2, CC2D2B, CMTM6, PSG3, LCE2D, SRGN, AGTPBP1, SMCO4, BDKRB1, TMSB15B, PTPN11, AKAP3, SMARCC1, TRAPPC8, AQP10, CORO1B, NAA16, EEF2, SPATA2, SCUBE3, PPP4R3A, MLC1, NIPBL, ZBTB11, MDM2, EEF1D, CD93, HSD17B12, ZNF253, CEP112, LRRTM4, PARPBP, FRMD8, CD163L1, KRT13, ZNF350, FAF2, FAM217A, LY96, BCKDHB, SEMA3B, REST, CDH18, ADORA2A, MXRA7, RPS16, GPATCH8, PTMS, TEN1, ZFYVE16, DEUP1, PUS3, POLDIP2, NCAPH, MCM8, LPAR5, ZNF614, CAPN7, KLHL24, PCDH10, STXBP1, SCNN1D, MESP2, XKR9, WDR17, KLHL41, ANKS1B, TJP1, SYT14, PLA2G4A, LENEP, TGFBR3, ACE2, FOXO4, ATP6V1B1, KPNA6, NID2, PSG5, ZNF658, ZNF30, PSG2, FBXO4, ZGRF1

Column: supp_30.3.293_SuppTables_ORFeome_senescence_screen_table_YW17.xlsx-Table_S6-Unnamed_1
Caption: Supplemental Material
Genes (81): NEDD1, TCIRG1, RIMS2, PTCD3, OSM, BEND2, UBQLN1, CYP3A4, TIMP2, ADCK2, SLC25A45, ACAD10, NOP14, TBC1D17, IL12RB1, CYP4F22, MED24, UCKL1, KAT2A, DBNL, ANXA11, SORCS1, NELFE, SCEL, CEP83, SGF29, LCP2, SPARC, CDCA3, TOM1, TFPT, ERCC2, KLHL28, ZGPAT, CCDC74A, CD300LG, ZNF583, PRDM1, ZNF462, MMP12, METTL26, ARHGEF7, ADGRG5, ARMC3, GINS2, CBLL1, ALDH3A1, STK39, PASK, TGIF2, PLEKHB1, HEPH, PM20D1, TMEM174, ZNF430, GTSE1, PDE11A, PEX10, PPP4R3A, XPO6, SLC43A3, NDOR1, ZNF414, CA3, KANSL2, TSPAN17, NME4, SLC8B1, SPHK2, HTR1D, PKP3, CPA3, MAPK11, RBM26, IL10RB, GMDS, ZNF473, ZP2, CALB2, PLCB1, BICDL2

Column: supp_30.3.293_SuppTables_ORFeome_senescence_screen_table_YW17.xlsx-Table_S6-Unnamed_7
Caption: Supplemental Material
Genes (52): FFAR1, USP15, MAP3K14, TRAF5, UCKL1, UNC5C, ZNF335, XPO6, PDE11A, NUDCD3, UBQLN1, ENHO, NUFIP2, PPP4R3A, STK39, BMX, KLC3, RTKN, MYL6, MYBL2, PLEKHG4, SORCS1, BEND2, CFAP47, ERI1, DOCK4, LYPD5, MXD3, HIF3A, SLC39A10, DIS3L, GGT7, ZNF583, A4GALT, INO80B, POLR1G, DLX6, APOBEC3H, PLCB1, MED19, XPO5, KLHL28, PLA2G4F, GJB1, TP53I13, SLMAP, KDM4D, PLEKHA5, CBLL1, SUPT7L, ELOVL4, PABPC3

Column: supp_30.3.293_SuppTables_ORFeome_senescence_screen_table_YW17.xlsx-Table_S7-Unnamed_2
Caption: Supplemental Material
Genes (128): GRM2, TMEM54, UPP2, NUFIP2, TRAF5, HAS3, UBAP1, GJB1, SLC38A7, POLR1G, SOX7, KLC3, NELL1, SLC43A2, GGT7, ZNF614, SORCS1, PSG3, GPBAR1, CHRD, SLMAP, BMX, ZNF843, FFAR1, HSD17B14, ZGRF1, MDM2, PPP4R3A, PSG2, DLX6, KIAA1958, KDM4D, KRTAP10-1, APOBEC3H, HLA-C, ARHGEF3, HSD17B12, RGP1, PABPC3, TFCP2, GNG11, CBLL1, PSG5, DLX2, KRTAP10-7, RTKN, PRB3, ERI1, IFNA4, ZYX, LYPD5, LCE2D, MED19, A4GALT, NUDCD3, LCE1B, ZNF350, PGLS, REST, CFAP47, MAP10, ZNF583, ENHO, PPM1D, DOCK4, PLA2G4F, KLHL28, PLCB1, TP53I13, STK39, TPTE2, MAP3K14, XPO6, HOXB6, ANKS1B, CTCFL, SLC12A8, HIF3A, USP15, ZNF335, MXD3, CORO1B, UNC5C, IL13, ADAD2, PDE1B, EEF2, RNF145, ELOVL4, HOXA1, PTK2B, FEM1C, PDE11A, PLEKHA5, CIMAP1A, SNRPB2, RPS16, CC2D2B, PLEKHG4, PREPL, HMMR, MYBL2, SUPT7L, GDPD2, SCNN1D, SH3D19, B3GNT5, GHITM, INO80B, CCNL2, XPO5, DIS3L, CDH18, LAT, SLC39A10, ZNF253, SEMA3B, GCM1, BEND2, UBQLN1, CELF5, NBN, MYF6, CDK6, UCKL1, MYL6, MCM8, SPATA12

Column: supp_30.3.293_SuppTables_ORFeome_senescence_screen_table_YW17.xlsx-Table_S7-Unnamed_6
Caption: Supplemental Material
Genes (136): SPG7, PSG2, CYP3A4, CEP83, LCE1B, PRUNE1, ATG12, ARMC3, OSM, NUDT2, PPP4R3A, IL10RB, TFPT, CCDC85C, MAPK11, BEND2, CTAGE1, KRTAP10-7, ZNF583, SPARC, SCEL, FDCSP, ARHGEF7, CDK2, TSPAN17, ZNF414, PLEKHB1, WFDC11, ZNF462, DBNL, STK39, METTL26, MED24, ACAD10, PDE11A, RAB17, KRTAP10-1, CCL11, AQP10, SCMH1, PEX10, CDCA3, CBLL1, E2F2, UBQLN1, PSG3, FGF12, YIF1B, PKP3, PASK, SMCO4, NME4, LENG1, SORCS1, ARL15, ADCK2, TBC1D17, ZGPAT, CYP4F22, ZP2, PRDM1, ERCC2, TCIRG1, ANXA11, C4orf46, PTCD3, RIMS2, DDAH2, CD200R1, KRTCAP2, CALB2, MAP10, SPHK2, CA3, MLC1, HEPH, IL12RB1, KANSL2, NDOR1, CD84, HNRNPA0, CPA3, MPST, IFNA13, GTSE1, GINS2, ADGRG5, GNG11, SLC8B1, XPO6, RRS1, MMP12, CD320, ZNF473, FRMD8, HLA-C, ALDH3A1, KRTAP3-1, HTR1D, KLHL28, NEDD1, LCP2, TGIF2, KRTAP10-4, ZNF253, KIAA1958, CD300LG, PLCB1, NMNAT2, GMDS, RHOA, BICDL2, PSG5, PM20D1, PDCD1LG2, SGF29, NEGR1, TIMP2, RBM26, KAT2A, CNBD1, HAMP, UCKL1, TMEM174, CCDC74A, NBN, SLC25A45, NELFE, SLC43A3, RGS16, ZNF430, TOM1, MIA2, PIM2, NOP14, FN3KRP

Column: supp_30.3.293_SuppTables_ORFeome_senescence_screen_table_YW17.xlsx-Table_S7-Unnamed_10
Caption: Supplemental Material
Genes (37): CTNND1, ARHGEF1, RPL24, XPNPEP1, KYAT1, HEPH, POLR2H, RASSF9, FLNA, TRIM73, MVP, SPINK6, SLC22A4, RNF31, TTC17, CNOT6, SLC5A6, NUP93, RPL39, GTSE1, CENPM, IP6K2, C16orf89, DDO, TMEM217, INTS7, DIP2A, RUBCNL, PPP4R3A, GSTM3, BUD13, TBL3, RPA1, TMSB15B, MAN1B1, CPSF1, CDC20B

Column: supp_30.3.293_SuppTables_ORFeome_senescence_screen_table_YW17.xlsx-Table_S8-Unnamed_1
Caption: Supplemental Material
Genes (52): STK39, CFAP47, DLX6, PLEKHA5, RNF145, PPM1D, SLC38A7, GCM1, HSD17B12, TRAF5, HSD17B14, LAT, TP53I13, XPO5, REST, PSG3, UBQLN1, SORCS1, GDPD2, INO80B, GJB1, XPO6, HAS3, MDM2, NBN, IFNA4, USP15, CDH18, RGP1, KDM4D, HOXB6, ZNF583, KIAA1958, RTKN, SPATA12, IL13, NUDCD3, NELL1, UBAP1, PLA2G4F, FFAR1, CDK6, DIS3L, GHITM, DLX2, SCNN1D, CBLL1, LCE1B, UPP2, HLA-C, MYF6, GRM2

Column: supp_30.3.293_SuppTables_ORFeome_senescence_screen_table_YW17.xlsx-Table_S9-Unnamed_1
Caption: Supplemental Material
Genes (62): NBN, PEX10, UBQLN1, MED24, PDCD1LG2, NOP14, PTCD3, GINS2, E2F2, NUDT2, NEDD1, SORCS1, RHOA, SCEL, CD200R1, IL12RB1, CD84, CDK2, CYP3A4, FDCSP, MAPK11, HAMP, KRTAP10-4, YIF1B, NELFE, ALDH3A1, CDCA3, PASK, SPHK2, KANSL2, PRDM1, TBC1D17, TCIRG1, CTAGE1, PLEKHB1, PSG5, PM20D1, AQP10, SLC43A3, GTSE1, ZGPAT, MAP10, C4orf46, SPARC, MLC1, CCDC85C, KRTAP3-1, PSG3, XPO6, TGIF2, RBM26, ARMC3, CCDC74A, GNG11, ZNF880, TSPAN17, CD300LG, ZNF253, ADGRG5, NMNAT2, DDAH2, PIM2
